Paper: PMC11082260 (part 3 of 4)
Gene lists read by software from the paper's tables and supplementary files (Rummagene). Names were converted to human gene symbols, whatever the organism studied; row order is not kept.

Column: mmc10.xlsx-FLC_specific_up-Table_S5_Stage-specific_genes_in_FL_terminal_erythropoisis
Genes (495): KIT, MRPL4, ACY1, MRPS2, KAT2A, IFT54, TRMT11, MTSS1, DDX18, FAM162A, HEATR1, DTNBP1, MIX23, MYB, MEGF8, ETS2, MRM1, NCS1, PTMA, WDR77, PRMT1, PRDX4, AGTRAP, ANKRD16, EPHB4, ARHGDIB, PIP5K1A, CAD, NAT10, PAICS, LSM7, HSPD1, LCLAT1, MSN, LZTS2, NR2C2AP, MAP4, DCUN1D5, LAPTM4B, ATAD3B, HEATR3, HAGHL, PUS1, RBM28, SLC25A13, SFXN2, EHMT2, ZMYM4, PDK3, CHCHD10, CAMK2G, DCTD, MGST1, SLC33A2, TAMM41, IVD, TFAP4, DDN, FLVCR1, FHL3, PPP1R14B, UTP15, IMPDH1, CYRIB, IQGAP1, INTS13, NIT2, TEX10, SMIM11, LIPA, GLRX, KDM1B, PEBP1, LAPTM5, DHX35, HPDL, DHX33, GTF2E2, ZNG1A, POLR1B, CHCHD6, ALG3, MRPS35, ERGIC1, TRMT10C, MPI, STAT5A, NOP14, SYK, OSBPL1A, SACS, TGFBRAP1, TFAM, PMPCA, FBN1, GPATCH4, TBCK, TSLIG3A, LDHA, GAMT, WDR43, DHCR7, PAPSS1, TRAP1, BCL7C, MRPS6, PTPN7, NME1, RANGRF, NOP2, NCBP2, NOCT, YARS2, CD320, WDR75, FOXH1, HS6ST1, NOP16, HSPE1, GAL, PPA1, RUNX1, SNUPN, NUDT3, CSRP1, SIGMAR1, LAP3, NPM1, ZMYND19, PDIA5, SETD6, CISD1, ALDH1B1, PDSS1, ADSL, CCDC6, NKRF, LARS2, DUSP2, RRP12, ISYNA1, NOC3L, SLC25A23, SEH1L, MTRR, TAGLN2, UTP14A, CITED1, MAN1B1, ADK, RPAP1, PCSK9, LPCAT4, GAR1, QSER1, RIN3, NIN, WDR4, ANXA11, MCAT, FAM171A1, DUSP14, G6PC3, C8orf33, P2RX4, FAM216A, TMEM201, ATP13A2, TRIM65, RYK, GSTM4, FAM89A, SNX14, IL27RA, TTC27, BDH1, MON1A, PPID, PRICKLE3, LRRFIP1, COMMD7, HNRNPDL, CHCHD4, GRAMD1A, ARF3, PUS7, LYPLA1, ESF1, ERMP1, SELENON, ADSS2, RWDD2B, MRPS23, PDCD11, CDK2AP1, NRROS, DMAC1, GIPC1, GUF1, CTSH, NSUN2, HILPDA, NMRAL1, SLIRP, NARS2, SLC16A9, MFNG, FASTKD2, OCIAD2, NOP58, IARS2, RALB, EXTL3, GIT1, USP28, TBC1D4, NME7, UTP20, PPIF, MCRIP2, PUM3, SCAMP3, MRPS30, MCUR1, MEST, NCKAP1L, CRYZ, CNKSR3, HCLS1, PGRMC1, URI1, BMS1, DDX31, QTRT2, SURF6, SDC4, KNOP1, DHODH, DUS4L, TRIM26, UNC93B1, RRS1, HIBCH, HACL2, NOTCH2, RCC1, GDPD1, ZDHHC9, UNG, RPUSD4, ATAD3A, HMGCR, BID, NDUFAF4, GEMIN4, GPI, MRPS26, TRIP6, TIMCC, MTIF2, PBDC1, STK26, SLC39A11, SLC16A10, SLC25A43, CASP6, RRBP1, SLC9B2, PWP2, MICOS10, POLR1A, D2HGDH, LIMK1, SRPK2, NUCLEOLIN, CTSC, TANGO6, TOR4A, DNAAF2, TMSB10, RIOK1, RHOBTB3, POMGNT1, ZNF318, GTF3C6, METAP1, RABL2B, SLC35A3, RNF130, NIP7, UTP4, HDHD3, CDK6, SLC5A3, ANGEL1, DTD1, URB1, UNC13B, ALDH1A1, NOPCHAP1, MTG1, MAK16, LYN, CNRIP1, S1PR4, MIPEP, SEPTIN9, NPM3, SFXN4, PPAN, MRPL15, PTRH1, SLC5A6, CNN2, METTL13, FKBP5, SNRPA1, SYNCRIP, TCOF1, PPM1F, AGFG2, PGAM5, COX16, MYC, DCTPP1, MCCC2, SLC25A15, RARS1, C1QBP, CKLF, PHB1, RSAD1, INTS10, SELENOH, TOMM34, GNPTAB, SOX12, FASTKD4, ZDHHC20, CLUH, DENND10, SGPP1, AP1S1, KCNK5, MRTO4, NMT2, SLC9A6, RABEPK, EBNA1BP2, CDC123, MRPS17, SCARB2, AK2, SLC25A22, RXYLT1, TELO2, TOMM40, PWP1, SLC25A19, ZNG1E, DIS3L, EIF4G3, TRNT1, FSCN1, HDAC7, NIFK, MUC1, NIBAN2, MRPS25, SLC19A1, HGH1, LYAR, CSK, BCAT2, ENTREP3, PEMT, DHX37, BAG2, SPR, EHHADH, EARS2, TLE1, POLR1C, RNASE1, RPL22L1, LRFN4, MYBBP1A, PDCD2L, PDLIM1, METTL16, DIMT1, WDR3, WDR12, DPP3, TMEM177, NADK2, SQLE, CCT6A, PDIA4, TTC8, TSR1, MIF, FABP5, METTL8, PDCL3, ARPC1B, CYTL1, GYG1, GM2A, RBFA, ATIC, QTRT1, ISOC1, RIOX2, NUFIP1, PCYOX1, APOE, APBB1IP, SMYD2, AHCY, CNOT7, SHLD2, ITPA, SLC19A2, OTUD6B, MGST2, DNAJC11, MIMS1, XPO5, NOLC1, EXTL2, PGK1, TBC1D9B, PCNX4, MRPL12, TEX264, TNFRSF19, IFT46, NDRG3, POLR1G, AMT, FRAT2, LY6E, TFB2M, PYGO1, KHK, PRMT5, TP53RK, NDUFAF2, NOC2L, ZBTB9, COX10, ME2, NAA15, DBI, MRPL24, FAM178B, PARP16, PARL, NUDT5, GNA15, WDR36, FDX1, MRPS28, RIOK2, NOB1, AKR1A1, FAM217B, SIGIRR, MARS2, NSMAF, MRPS34, LTV1, GNPNAT1, TMEM35B, CAPRIN1, SRM, ZDHHC18, PAK1IP1, HSPBP1, TYSND1, STING1, SH3KBP1, ZBTB24, EML4, CMSS1, RRP9, MRRF, NAGPA, AGAP3, ALKBH2, P4HA1, STK32C, KIF2A, BRIX1

Column: mmc10.xlsx-FLC_specific_up-Unnamed_1
Genes (12): RIMS3, MPPE1, CA1, GAS2L1, PLPP4, CORO1A, LYZ, PLEKHH3, ASNS, CORO2A, FUT1, FCGR2A

Column: mmc10.xlsx-FLC_specific_up-Unnamed_2
Genes (77): NIPAL2, LANCL3, PLEKHA4, HJURP, AKAP19, PGM2L1, MICAL3, CCM2, ATP7A, RHAG, CISH, INPP5D, TFDP2, CLCN2, TRIOBP, PIK3AP1, SVIP, XK, MMD, ZHX2, GDPD5, AQP1, TGM2, PPOX, PPME1, PHLPP2, ID1, TPM1, SPTA1, TANK, NT5C3A, ACSL5, TGFB1I1, PLSCR4, TSPAN7, OR2T8, LYPLAL1, EPSTI1, CDKN2C, ABCC4, UBE2S, F11R, SLC6A19, CD2AP, SAMD9L, CDKN2A, PGBD2, ITSN1, GALNT10, CDC25B, CMKLR1, CKAP2, GYPE, C2CD3, SLC18B1, KAT2B, TUBB1, HEMGN, CDC42BPB, POLR3C, LTBP1, STX2, BTRC, RFESD, TRIM59, METTL4, ETFBKMT, UROD, GPLD1, PPIP5K1, PIP5K1B, GYPA, AAMDC, MAST4, MFHAS1, ZFAND4, AP2A2

Column: mmc10.xlsx-FLC_specific_up-Unnamed_3
Genes (1675): TDP2, DVL2, ZNF304, BCKDHA, HIGD2A, C6orf47, HYOU1, C9orf78, C8orf58, LDHD, CCDC69, RASD1, BAD, ARID1A, MBTD1, SACK1D, SLC35D4, PPP1R15B, ZNF24, SPAG9, EPB41, RRAGC, DAD1, SLC35F6, CTIF, H2AC6, BOD1, UBQLN1, FBXO46, H2BC12, SMAD2, KLC3, NELFE, SAMD4B, STRIP1, OR2T8, CPTP, RTF2, TSPYL1, NAMPT, UBOX5, CHIC2, PPP2R2A, LAMTOR5, CACUL1, ST3GAL3, BLOC1S2, RABGAP1, RAB3IL1, STK40, SMG5, DYNLL2, REEP4, TRMT61A, MUL1, TCEA2, BRPF3, FOXJ3, CD55, CNOT3, ORMDL2, C11orf68, KDM5A, LPIN1, OSBPL2, VPS51, DCP1B, PRPSAP2, RASGEF1B, AKIRIN2, HECA, USP12, KMT2B, CTH, VEGFA, YY1AP1, LNX2, PTGES3, ZNHIT2, EMC3, DOT1L, SAFB, BACH1, DMAC2, WDR48, NCDN, IL1RN, CREBRF, PIM3, ALKBH7, ZFAND2A, AGFG1, SUPT5H, OSBPL11, DUSP1, RNF44, CDK9, APBA3, GATAD2A, VDAC2, HAPSTR1, MPV17L2, VEZT, AFF4, UBFD1, MADD, PNPLA2, KLHL28, HSDL1, ZBTB21, H2AC25, TSPAN31, KCTD20, ITGAV, BTG1, TRAFD1, ZNF34, MAGED2, FBRS, TTC9C, GBA1, AP4S1, IFRD1, PRDX1, TNFRSF10B, DAPK3, ST6GALNAC6, OTUD4, UBB, SLC8B1, ELF1, UBIAD1, USP42, HLA-E, SLC38A2, PIP4K2A, NSD3, PCNX3, DRAM2, KLHL21, DAP, BORCS8, RASL11A, SYNRG, MAP3K3, CREB3, ACSM3, RAB24, DCUN1D2, HSPA6, GNS, SORD, EEF2, HEXIM2, FUCA1, NCOA2, RUBCN, C9orf72, PDP2, TRIAP1, CLN5, POLR1D, DNAJB1, TNFSF9, VMA22, MRNIP, ZNF580, NANS, UFC1, FLAD1, IRF6, REXO2, TNK2, NFKBIB, KPNA1, KIF13B, KLHL24, INO80B, WAC, ADI1, MAFF, PIK3R2, DNASE2, CBX4, GLRX5, PLEKHM3, ABHD4, MBD5, HDAC5, SBNO1, DNAJB2, RUNDC3A, AMBRA1, RNF10, FIZ1, CHPF2, ZBTB11, FAIM2, MAP2K3, UNKL, AFG3L2, RTN3, CTSB, SMURF1, ARFIP2, H2BC5, MED28, MECP2, HERC5, VSIR, BRI3, MEPCE, SLC25A28, PNRC1, TLK2, PARD6B, ZNHIT1, TMEM43, DCAF12, GLMP, TLE4, DPCD, ZC3H11A, DAXX, ETFB, CHMP1B, AEN, ATMIN, JUND, ANXA1, KIFC2, SIAH1, ZBED6, VPS37A, RDH11, ILRUN, MZF1, TMEM222, GBA2, MTHFD2L, ZNF805, DENND11, CIB1, EPM2A, ING2, PCBP2, VMA12, EMILIN2, MAST1, GPS2, CD247, FAU, CHMP4B, MBD6, APLF, B4GALT1, TPGS1, CDK7, PPP1R3B, KMT2A, KCTD11, RNF103, WDTC1, SEC61A1, NBEAL1, ZC3H12A, BAZ2A, MEF2D, CDKN1A, ABHD3, DDB2, WASF2, HOMEZ, EAPP, DNLZ, SH3GL1, UBE2I, ANP32B, ATG101, FEM1A, SIRT1, TEPSIN, SPSB3, NAPG, KIZ, SLC68A1, ITPRIP, KLC4, RNF14, ZGPAT, MRPL54, CCDC91, NRARP, PEX10, BBOF1, SPOP, MARCHF6, ZFAND2B, JADE2, HGS, FURIN, KPNA6, ALDH6A1, LEMD2, FKBP4, MOB2, STAU1, CSF1, HMG20B, WIPF2, CERT1, HYAL3, GPR146, CHP1, TSR3, WDR45, RAF1, KICS2, DLGAP4, CLK4, NXF1, FRMD8, YJU2B, BRD4, GPX3, GET3, MAF1, MYL12A, CHPT1, TMEM250, TSSC4, FXR2, UBC, DRAM1, YTHDC1, ZNF433, ATP6V0B, TCTA, DYRK1A, ISCA1, MPP1, YIPF1, MGAT4B, GSK3A, SHB, CRIP1, HBG2, ARCN1, FBXW5, CBX7, PSME1, ING4, RUNDC1, ASPH, AKIRIN1, DNAJA1, TMEM42, SLC71A1, TMEM259, SPSB2, THUMPD1, NR1D2, TOR1AIP2, LMNA, MARK4, RSBN1L, CLIP2, ZNF747, BAG3, SPRING1, H3-3B, MGRN1, OLFML2B, TBL1XR1, TBC1D15, RSBN1, ADAR, ARRDC2, MOB3A, TMEM265, RNF185, ST13, BAIAP2, CITED2, SLX4, TNIP1, CYREN, RNF167, STAT5B, YPEL5, CCNI, PRKD2, BCL2L13, MED26, TMED1, RAP1A, SP1, H2AJ, SQSTM1, SERINC5, FOXP1, CNST, CNPPD1, ZNF384, GADD45A, PLBD2, CKB, BLOC1S4, TMEM81, SNRK, TMEM41A, ZNF687, GRSF1, RASIP1, BTD, AAMP, EIF4A2, PINK1, BCKDK, MRPL14, RC3H1, MBP, TSG101, CSNK2B, GNAI2, UBE2Q1, CHPF, FAM13B, AKT1S1, CYB5R1, XPC, GNB2, PTGR1, MAP3K20, HIVEP1, TMEM120A, KIAA1191, USP21, SLC10A3, YIPF3, TMEM242, TAGLN, CCDC117, C19orf25, TMEM183A, WASHC2C, TRIM11, ATXN3, CES2, GNPDA1, ADNP2, ZBTB43, SKIL, DEDD, RPP40, PHF21A, IRF3, MBNL1, ALKBH5, CBFA2T2, SEMA7A, ATP6V0E1, TMEM50A, OPTN, NSUN3, TBL1X, MED19, NCOA1, MTCH1, DIP2A, FAM53C, RBM38, C2orf42, TMEM127, ABHD5, RNF214, PAFAH1B2, FOXN2, FZR1, PAF1, UQCR11, MKNK2, SESN2, BEX4, BCAS3, PDPR, NAPA, SOD1, NRL, YOD1, THAP11, DPM3, ZBTB7B, ELF4, SLC35C1, PNKP, TMED7-TICAM2, ZFAT, ZNF346, RBM22, TSEN34, SLC39A7, TAX1BP3, IRS2, TRIM39, GCDH, ELL3, STX4, OST4, IZUMO1, ARIH2, CNNM3, SLC40A1, MAP1LC3B, MFSD12, NHERF1, YBEY, ZNF57, RETREG2, ASB8, SAT2, NCK1, STX5, KPNA4, PSMD10, AUH, PRR7, SPTY2D1, LATS2, GSPT1, UBE2D3, ANKRD18B, STX6, DDIT3, PTOV1, MKRN1, CTDP1, JUN, MARF1, HNRNPH2, ACP5, ZNF213, ZSCAN16, RAB4B, GATAD2B, FOXJ2, KAT6B, TPD52L2, TAB2, HECTD3, PDZK1IP1, S100P, TAF3, CCDC174, DCXR, GKAP1, NEK7, RNF208, ISG15, BRAF, CEMP1, G6PD, NRBF2, DUSP16, SLC9D1, KMT2D, E4F1, SEC31A, LACTB, TFE3, CHTOP, ATXN1L, PIAS4, GMPR, NAB2, ACER2, SLC35B1, MCOLN1, ZBTB48, MAP3K11, DNAJB12, TBC1D17, MARK2, NUMBL, PPP1R3E, SURF1, PHF13, TMEM59, DMWD, MAP1A, CNOT4, EPC2, NFE2L3, GPR137, OSTM1, ARF1, FADS3, RFNG, RMC1, PLK3, SPATA2L, NFE2L1, PHOSPHO1, ACADVL, DHRS1, SELENOK, CD2BP2, PGPEP1, C19orf53, PUM2, ASXL1, RAB11B, PCGF5, CSDE1, TIPARP, XPOT, B9D2, KIF5A, CRIPT, LARP1, SRXN1, STUB1, SSU72, STAG2, MT2A, MEGF9, IFIT2, CRELD1, ARL13B, BMF, UBAP1, ELF3, RC3H2, RAB1B, EPAS1, ZNF628, FBXO42, TOGARAM1, FLNA, SPATA2, PCMTD2, IRF2BPL, MAP1LC3B2, MAN1A1, PIK3CA, TMUB2, PEX39, RASA4B, FOSL1, CANT1, MRPL36, ANKMY1, FBXO7, NACC1, CREM, TMEM203, ZBTB22, SIAH2, SHOC2, CYFIP2, GPATCH8, OSER1, NMB, TMEM167B, GATA2, DIPK2A, PRKAB2, SYNE3, CDC34, MBNL2, B4GALT7, TEKTIP1, SMIM3, DLG5, PTEN, NDUFA2, TRABD, RBX1, KANSL1L, PLD6, GLA, SNX15, PAWR, SH3BGRL3, TLCD4-RWDD3, TVP23B, ATXN7L2, PELI2, EGLN2, MGAT1, ALG2, TTYH2, HBP1, CTSA, AXIN1, FKBP8, ZER1, RBBP6, SMG1, HPS1, ZNRD2, PCBP1, PRR14, XBP1, C12orf76, IRGQ, PNO1, H4C14, TOM1, CDC42SE1, SLC9A1, ATXN7L3, SERINC2, C1orf122, RABGEF1, H4C8, NIPBL, SELPLG, SDE2, UIMC1, GDI1, RAD9A, CEP164, ZFTA, ATP5MG, GCC2, MED10, C6orf62, ZNF609, KDM5B, CCNL1, GRK6, KLF16, SLC35H1, FAM185A, CDV3, UBE2A, BLOC1S1, PRCC, SRGN, BRWD1, PRAF2, BAG6, TOLLIP, RPL36AL, TSC1, CISD2, UBN2, LAMTOR4, MYL6, IGF2BP2, STAT6, LPXN, SPATA24, LYSMD4, LAMP1, AMMECR1L, CDR2, GGPS1, SMIM29, SHC1, TRMO, YRDC, DEDD2, CNOT8, KAT6A, PMAIP1, CLIC1, ZNF250, NACA, GOLGA7, FAM117A, SERTAD1, DDX52, ZNF598, KLHDC2, COPS2, TAF1D, PAIP2, ZNF524, RPL17-C18orf32, PEX19, AKT2, APBB3, ITPKC, ATP6V1D, CLIC4, SLC20A2, MED13L, ATF3, SLC16A1, IST1, TUBA4A, LRP11, PSEN1, PPP3R1, ATP6V1A, LIPT1, IRF1, MTIF3, ZNF408, HSF1, AMPD2, MTF1, CRKL, MLXIP, CFD, RNF19B, THAP8, BICRAL, ZHX1-C8orf76, CTU1, CTSF, AMDHD2, CMBL, TMSB4X, PPP1R15A, PPP4R2, SETD9, ALOX12, UBE2G1, LAMTOR1, TYMP, AQP3, MORC2, MLF2, ZFYVE1, GOLGB1, ITM2B, ABCD1, CYSTM1, IRF2BP1, ZNF554, OGFR, SURF4, B3GNT8, CWC25, PEX5, PER1, SEC13, RAD23A, AGO2, PBXIP1, PPIB, CAMLG, JAK1, FRAT1, KANSL3, ATF4, SAMTOR, SERTAD3, ZBTB44, RAB39B, ISY1-RAB43, OAZ2, GABARAPL1, TXNDC11, PROS1, CSKMT, COQ10B, XPR1, DUSP28, CALCOCO2, LGALS8, RPAIN, ZNF513, PCIF1, SYF2, H3C2, MIA3, BRMS1, KDM6B, ALDOC, DHX40, DCAF10, STON2, MSMO1, SLC35E1, TENT4B, BBS5, BLTP3B, PPP1CB, STK17B, EPN1, TNPO1, CGRRF1, FAM241A, ZFAND6, DNAJB9, ZNF653, RAB5A, ZRANB1, WDR20, SARAF, HLA-B, JTB, YIF1A, PRRT3, SLC31A2, SOD2, SLC66A1, DCTN2, SLC25A45, MED13, ORMDL3, MIDN, GRINA, ADIPOR1, GRIPAP1, ARHGDIA, XIAP, NOL6, THAP9, BCAR1, ZFX, PHETA1, PPM1D, SCARB1, MNT, PIP4P1, LRRC58, FANK1, FUZ, TMCC2, SBNO2, BECN1, MACO1, NDST2, ISOC2, DCAF5, GPR75-ASB3, SAT1, NKIRAS2, KDM6A, HIF3A, KLHDC8B, RB1CC1, PAN3, TPT1, OSGIN1, LTAP1, YPEL3, DENND5A, ADRM1, AP5Z1, RGL2, GAB2, TREML2, KTN1, ARAF, RMND5A, ATG12, ASH1L, ARHGAP35, RCE1, PHF1, CDIP1, GGT1, ARHGAP45, CTNS, SEL1L, SNAP23, USF3, TNFRSF25, WIZ, UBXN1, RSRC2, PSME4, GSN, ZNF771, PI4KB, CNNM4, ATG13, SAP130, H2AC18, MTMR14, SETD1A, PITHD1, TNFRSF1A, H2AC8, PPP1R10, EIF3J, ASB6, VCL, METTL9, GNE, COG1, VPS28, PCGF1, LIN52, GNAI3, VEZF1, MYL12B, TUT7, NATD1, ST7, GCC1, AFTPH, MIB1, H2BC21, KLF9, SP2, STRN4, DNAJB6, SESN1, ATP6V0C, ZMYM5, SERP1, ADAM17, ATG2A, ORAI3, ROGDI, DENND2D, PILRB, ZNF768, ARRDC1, PDIK1L, SIN3A, OSBP, UGDH, ZNF787, ULK1, ABCF1, HSPH1, STXBP3, BORCS6, C19orf73, DUS3L, TRANK1, FSTL3, ELMO2, DDX59, EIF4EBP3, ST3GAL1, EMP3, UFSP1, YY1, ESRRA, ZFTRAF1, TMEM170A, NRBP1, RNF114, SLC3A2, WDR25, FAH, TNRC6B, DHX32, OTUD5, CDK2AP2, ZNF143, KIAA0513, CIC, CSTB, SCYL1, POMT2, PIKFYVE, ID2, MOAP1, YBX3, GPANK1, TOX4, C18orf32, ATOSA, TAOK3, CREG1, GRN, STK17A, SHARPIN, OAZ1, CEBPB, RNASET2, MIB2, MAPK1, PDIA4, MICALL1, TAX1BP1, GOLGA2, USP33, APOL3, ABTB1, GHITM, SPPL3, MIA2, CTR9, VPS26A, MAFG, SETD2, CDK4, BRD2, PSMD9, MBLAC1, DNPEP, ZNF296, DHFR2, MXI1, ADPRS, TALDO1, AFF1, H1-2, MAP7D1, TMEM65, IDS, PHF3, DDAH2, HSP90AB1, ANKRD27, SLC25A37, LASP1, CYBC1, UBE2B, SHFL, CAPNS1, MRFAP1, FAM174C, NECTIN2, TAF7, MAPRE3, MED25, ACBD3, ZNF865, BNIP3, ZNF672, POLR2A, CDKN1B, RNF146, GCLM, DMPK, IGF2R, ANXA4, PRKCD, ZNF746, ALX3, WDR83OS, NR3C1, TRAPPC5, PSAP, IP6K1, PHF8, RAB5C, LRCH4, SRGAP2, KAT5, DERL1, ATP2B1, TXNDC12, FAM222B, INPP5K, KDM3B, TGIF1, DHX34, DNAJA2, SPHK2, NHSL3, EPS15L1, DBP, SH3BGR, POLL, PIM1, IFIT3, VPS11, SCAF1, IRF7, ATG14, PLSCR3, PRKRA, ZNF324, SERF2, CLP1, SKP1, BEX2, ZNF785, RILP, MEF2A, MAP2K7, CREBBP, FLII, LTBP3, ZNF581, HSPA1A, DAZAP2, FOXO1, CLPTM1, BAG5, TRAPPC14, BBC3, ZNF79, SCYL2, MED16, PLEK2, PLEKHB2, CLDN15, PPP2CA, IFI30, CLPX, ZFAND3, JMY, C14orf119, RAB5B, DAGLB, LIN37, SEPHS2, SNX17, RAP2A, SLC43A2, GID4, ELOVL6, FICD, VTI1B, CCDC9, STAP2, KCTD21, TPRN, ZC3HAV1, GADD45GIP1, MAP1S, PGAP6, B4GALT3, ERN1, EIF5, IKBKG, PLCD3, HMCES, UBXN6, LYSMD3, ZSCAN22, MRFAP1L1, CTSD, RTL8A, HSPB1, TCF3, DPH3, METTL25B, MTMR4, B4GALT2, CYLD, REXO1, BSG, EPC1, TMUB1, DDA1, LRIF1, ERF, RCOR3, REEP3, KANSL1, GFPT1, ZNF446, KCMF1, CUL4B, DDX3X, SH2D3C, NEU1, ATG9A, QPCTL, TOB1, TPM4, MED29, NFKB2, PTPN23, ZNF646, CIAO2B, AP2M1, SECISBP2L, PCMTD1, TAF6, SPI1, IGF1R, OSTF1, FBXO11, DOHH, IFIT5, TRAM1, CREB3L3, KHNYN, RNF103-CHMP3, ZBTB2, RGS3, GSR, EIF1B, GBE1, NFAT5, RRAGB, CC2D1B, MXD1, YIPF4, TFPT, ZNF436, UPF2, USP7, RNF149, ZNF251, FEM1C, NFKBIA, ARRB2, DYNC1LI2, NGRN, TSC22D4, CUL4A, LSM10, GABARAP, ARID4B, PDXK, C8orf82, PPTC7, MAPK6, ING1, KDM4B, WDR46, WTAP, SETD1B, RBCK1, GTF2H1, TMEM179B, CTBP2, FIS1, RLF, CSNK1D, BTF3, ZNF784, CMPK1, NKIRAS1, UBXN7, TMC5, KCTD13, COX19, MYPOP, C2CD2L, TULP3, PPP1R35, ECSIT, USP15, KLF6, CTDNEP1, TSC22D3, NHEJ1, SP6, ANKRD37, AMFR, RAB21, ELK1, ZMAT2, AURKAIP1, SIRT7, MAX, PLPP5, EXOSC6, GZF1, MYG1, SSNA1, HERPUD1, FES, LYL1, CDC37L1, NR1D1, CCDC127, CREB3L1, WASL, TMEM91, CIRBP, FAM177A1, CEPT1, VASP, SLC29A3, ARID3B, ZNF467, ZFAND5, ZNF322, RELB, NDUFAF3, SIDT2, FKRP, THAP3, DCUN1D3, HUWE1, VCPIP1, ZBTB7A, DCP1A, MICALL2, YJU2, MSI2, RAB9A, IBA57, TFIP11, TMEM115, DRC8, LYSET, MRPL53, JOSD1, FTL, FTH1, AP2S1, DNAJC4, SELENOS, TIMM17B, PGF, GNL1, MTHFR, SVBP, RPL36A-HNRNPH2, FBXL20, RALBP1, EIF1, GPBP1L1, TESK1, GOT1, RNF126, BET1L, GPBP1, ZFPL1, MSRB1, GPX1, MBOAT7, EDEM1, SMURF2, NPEPPS, CHD2, TMEM52, SIK3, CCDC24, TAF10, RELA, MYLIP, HEXIM1, SLC61A1, FGD6, FNIP1, ISG20L2, WASHC4, ZNF639, CLK1, OTUD1, ZBTB18, ARIH1, MIEN1, ELL2, UBA52, MAFK, FBXL3, PEDS1, SGTA, RABAC1, NFATC2, EXOSC4, BAX, PIP4K2C, PPM1A, FAM89B, H4C15, SNAPC2, CPNE1, TBCC, SMCR8, BAG1, H2AC19, WIPI2, HBQ1, CARD19, MAD2L1BP, ZCCHC2, MEA1, SLC38A7, CPEB4, ZNF507, KHDC4, UBR4, CNBP, ELOB, TM7SF2, TCEANC, GNPTG, PCK1, C11orf71, SPNS1, GNA13, PHF23, KIAA0319L, H2BC11, RNF139, ZSWIM6, ZNF655, PTP4A2, FBXL14, UBALD1, SEC14L1, NCOA6, STX18, KLC2, ATP6V1E1, IRAK1, CTXN1, TRIP12, NAPB, NUB1, DCK, MICAL2, PSENEN, NQO2, UBE2R2, ARL2BP, FCHSD1, SH3GLB2, DYNLL1, ETNK1, STARD10, ARF4, FKBP2, NUP153, PYGO2, GPRASP3, BCL6, KLF15, ASNSD1, TBC1D13, CCDC28A, CLCN6, POR, GID8, B2M, PLIN2, BORCS8-MEF2B, RNASEK, YAF2, EOGT, EHD1, SPTBN4, SUPT4H1, SLU7, IFT20, ZNF394, SNX16, KDELR2, KDM3A, ISCU, NUMA1, ORAI1, TMEM134, CLIP1, RICTOR, KDM2A, IER5, RUFY1, HSPA1B, SYVN1, HIPK3, RNF187, ANKRD12, DNAJC27, PYGB, ATXN2L, ASB13, MIDEAS, RHOF, CYTH2, RETSAT, FBXW4, HS1BP3, JMJD8, CDC26, ARHGAP12, TPRG1L, AHSA1, CENATAC, CASC3, SND1, H3C10, FDX2, TRPV2, MAT2B, COPE, TRIB3, CDYL, NFKBIE, VAMP7, RRAS, UBE2M, SCAND1, WBP2, PSME2, VAMP2, HMOX1, ZNF777, RPS19BP1, HSPBAP1, CCDC126, R3HDM4, LAT, CSRNP2, KMT2E, LPIN2, LTA4H, AIP, TAP1, MICU1, BTBD7, DHPS, POLD4, CTNNA1, SPEN, NUDT4, CMC2, EEIG1, WDR74, CALR, CFLAR, PPM1L, TXNRD1, ZNF292, RHOB, CLN3, KCTD5, GPX4, CUTA, FDXR, GOLGA5, CSRNP1, DCAF8, LAPTM4A, IRF2BP2, CTNNAL1, INAFM1, CASTOR1, MAPKAPK2, RPL21, FLCN, GABARAPL2, DYRK1B, RAB7A, SRCAP, CEBPG, BROX, USP53, MARCHF5, PNKD, CEP76, TGFB1, TMEM140, RXRB, OR2W3, ADNP, MVP, SPACDR, HDLBP, H2BC15, SECISBP2, MAP3K2, ARHGEF2, ZC3H10, BIRC2, APPBP2, CDIPT, HBD, TNFRSF12A, KMT2C, ORAI2, CASTOR2, GET4, ZNF316, BUD31, LENG1, SYS1, PERP, MDM2, YIPF2, SAP25, KDELR1, MARCHF9, H2BC17, SCAMP2, UBL3, RNF181, RYBP, CRTC2, FBXL15, AVPI1, BCAP31

Column: mmc11.xlsx-ProE_CvsP-Table_S6_DEGs_of_same_stage_comparison_between_FL_in_vitro_and_in_vivo_terminal_erythropoeisis
Genes (549): FAAH2, C12orf75, KSR1, ZNF883, AZGP1, PHGDH, DYSF, CCDC85C, H2BC21, MAP4K2, DOCK11, ZSCAN18, SORT1, DERL3, KLHDC8B, DUSP1, SLX1B, H2AC18, BBC3, ACP6, VAT1, GIPC2, KIAA0513, EXTL3, ATP7B, H2BC5, ANXA1, SDC4, FDFT1, LCA5, PLEKHG1, RAB38, DPPA4, TOX, AMHR2, AMT, ZKSCAN7, UAP1L1, FBLN1, C4B, PEX11G, PYGL, PCYT2, DHCR24, MPO, RELN, TOGARAM1, NDRG1, ST3GAL4, LGALS3, SELENOW, CCDC136, KRABD1, CYP2E1, ARHGAP9, GSTM5, PDE3A, B3GNT7, ACCS, DUSP16, WWC2, EFCAB12, SACK1F, H2AC19, FAM78A, SLC25A23, ABHD6, SLC25A29, EPSTI1, TCN2, CLU, IGF2R, PVALB, KLHL5, MPDZ, TF, SLC9A9, ANKRD33B, APPL1, CIDEB, CMTM7, MYL5, APOL1, PEAR1, EHD4, PRTN3, NECTIN1, LRRC56, PLLP, PRAF2, ZFP3, APP, HSPA1A, GRTP1, SLC4A7, CITED1, TMEM86B, NHERF1, CEBPD, STRIP2, PIK3R3, MXD1, RGS9BP, RUBCNL, MAPK12, RGS2, CXADR, HES6, MYRF, COTL1, S100A11, TBC1D16, LRRC8D, C4B_2, CYSTM1, AIFM2, WNK2, NETO2, GDF15, PAK4, CD84, SYNE3, NPC2, PRXL2A, NFKBIZ, HABP4, SEMA6B, ARHGAP6, TNFRSF14, AKR1C2, H2AC16, IFITM2, RAB29, IDI1, HS1BP3, SCPEP1, DDIT4, TMEM135, THNSL2, PEDS1, HOXA10, SAT2, H2BC11, GRHL1, DGKA, PNRC1, HTR1F, IFI27, DRC10, FAS, ABCG2, MMP23B, RNF144A, LRRC70, AIP, PTPN13, TGFBR3L, DOCK9, H2AC8, ZNF660, MEST, HES1, ADAMTSL5, PIM1, TEX15, CLIP4, PIK3CG, BCL9L, PSAT1, KLF4, ABCG1, USP44, BFSP1, CYP51A1, ERFE, DDN, MAMDC4, EXD3, ZNF418, SLCO4C1, CYYR1, ATN1, FZD3, KCNAB2, RAB6B, THEMIS2, ACP3, BCAM, ANGPTL4, SLC38A1, HDAC5, ARAP2, PDK2, CYP2W1, RAB31, ADAM19, FBXO17, CISH, PLPPR2, TRIB3, PDLIM7, GMFG, GNPTAB, SPRR2F, IL1RN, GPX7, RYR3, EPAS1, TAP1, TXNIP, PPP1R9A, SQLE, LPIN1, HMGCS1, FGD3, CCDC183, SMAD6, FCGRT, WSCD2, CD99, HIF3A, FLT3LG, PKP2, EHD3, MRAP2, SERPING1, OSM, VWCE, H4C14, RBM14-RBM4, SRXN1, NQO1, VILL, QPRT, PLAAT4, ESR2, ALOX5, STARD4, ARMC9, NCS1, SH3RF1, HBE1, HSPA6, SLC26A2, TLCD3A, MAMLD1, H2AC25, MAP1A, SELENOP, INSIG1, H2AC21, SLC25A22, APOL6, CHAC1, SLX1A, SLC18B1, GGT1, CBS, SLC16A13, BEX4, DTX3, PLEKHA2, IDH1, CAB39L, SLC7A11, ZDHHC8, LEPR, PTPRU, FASN, TRO, LXN, H2BC14, H2BC26, MSMO1, AK4, H1-3, STRA6, ALDH1A1, CD70, EGLN3, APOL4, LONRF3, FLNB, TP53INP2, HBZ, KLHDC8A, TMEM74B, HOXA9, TPSAB1, NPR3, MAN1A1, CLDN7, MSRB1, ITGA5, LRRC8C, SLC44A4, TUBAL3, SLC38A6, ZNF69, PDE4A, TRIB2, CRIM1, SIK1, ANXA2, CASP4, ZNF662, SLC35D2, GAB2, MAP7, GPT, LRRC75A, TPSB2, NECTIN2, HMGCR, IFI30, RENBP, PCSK9, ZNF77, FAM13B, BSPRY, RAG2, MYZAP, GYG1, SLFN14, AACS, HOOK1, G0S2, SOCS3, KBTBD12, ARPC1B, HAUS3, SLC6A19, KRTCAP3, PAPSS2, TPM4, ARHGAP26, PHOSPHO1, HSPA12B, TP53INP1, DLK1, OAF, SFRP5, PKDCC, MAMSTR, ID1, SLC6A6, RDH10, KLHL13, MAP4K1, GAS2L1, APOL2, MTCL2, CCDC88B, HLX, GPR63, FOSB, EREG, PALM2AKAP2, ADGRG1, SLC22A16, ARHGEF37, ALDOC, KRT19, RNF182, CSF1, SLC9A2, TNXB, ADCY3, MAP3K14, H4C15, ENPP3, BST2, CLSTN3, RAP1GAP, DUSP21, ME3, PSMB8, PDE4DIP, C3orf80, CLC, PRKD3, ZBTB16, APOF, GCOM1, TRIP10, TBC1D12, TNFRSF25, CEP55, SLC14A1, OPLAH, LYN, OPTN, CDKN2A, APOL3, IRX1, SLC35F6, RDH11, TNNI3, CTSE, ADAM15, SESN2, TRIM10, GRINA, PALM, COQ8A, H2AC12, CTSV, TGFB3, TSPOAP1, SELPLG, HSPA1B, DNAJB1, CRISPLD1, CAMK1D, MAOA, CD80, LITAF, CERS4, MVK, FOXJ1, H4C3, CSRNP1, KLF15, SLC24A3, FOS, TSTD1, WIPF3, CLK1, IL4R, LIMK1, BEX1, RAP1GAP2, EDNRB, EXOC3L2, ZNF354C, TMIGD2, PKM, SELENBP1, TRIM6, INKA2, PFKP, DOK2, CLDN11, HLA-DRB1, SAMHD1, RHOB, SEC24D, BAIAP2, AKAP7, RHOC, POLM, CPEB2, METRN, MGLL, IFITM1, H4C2, LGALS1, FBXO6, MROH8, AKR1C1, GPT2, SERINC2, CD52, SLC7A5, HERC5, NR4A1, CCDC152, HYI, DAB2IP, STK39, RAB11FIP1, BCAR1, MYO1C, CYP2S1, TRAPPC6A, CDKN1A, ALPL, EPX, SLC16A3, ZNF502, RGS20, MPIG6B, BRI3, DHCR7, CTNNA1, ACAA2, ZNF492, DNALI1, FLT4, ZNF135, IER5, PRG2, CCR7, CD53, DBP, S100A10, SPNS2, FOXO1, RCN3, LRG1, FHL2, FAM184A, TRIM29, CRIP1, CORO1A, TAP2, CREB3L3, TAFA2, HOMER1, IFI6, SOCS1, HEY2, SPTBN2, ASB9, ARHGEF25, THBD, RAB4B, PITPNM1, PRKCB, MYO15B, ALAS1, SACK1A, MVP, PLIN2, H3C4, FLNA, ALB, C3orf18, KLF9, HENMT1, LHFPL6, JUN, ACSS2, BHLHE40, ROBO2, PTPRJ, COL23A1, LGALS3BP, ST8SIA4, DBI, SEL1L3, ENC1, CCDC157, KYNU, RTN2, AKR1C3, PROS1, NEO1, LRP3

Column: mmc11.xlsx-BasoE_CvsP-Table_S6_DEGs_of_same_stage_comparison_between_FL_in_vitro_and_in_vivo_terminal_erythropoeisis
Genes (781): DLG5, ASS1, ALDOC, DBI, TTYH3, DMC1, H2AC15, ARHGEF19, RGS17, RELB, IGFBP3, MAP4K2, HSPA8, TK2, FLT3LG, KIF13A, ITGA5, TPSAB1, PLK2, AIFM2, TNFRSF14, NACC2, LNP1, CD302, AARS1, TRPV2, CEBPD, SLX1A, DNASE1L3, ZKSCAN2, RFPL2, NETO2, IKZF4, CHAC1, MAP9, SMCO4, DDN, CLDN11, XPOT, B3GNT7, SLC18B1, SERPINF1, GXYLT1, KCNAB2, SH3KBP1, H2BC17, HOXB4, OLFML2B, ENPP3, THEMIS2, CTSV, PCSK9, BRME1, H4C14, KAT2B, HEXA, APOA2, TSEN54, ST6GALNAC1, HLA-C, SELENOP, ATP8B2, FOXD4L1, PDK1, ATN1, H2AC21, PTPRC, RECK, APOM, GPR63, HIF3A, IFT122, H2AC17, TNS1, WARS1, ESR2, PHYH, SNCA, NEIL2, TBC1D12, GRB10, CD70, KDM6B, HYI, TP53I13, SMAD6, TNNI3, XG, APOL2, HOXB3, SIGIRR, GDPGP1, FLNB, SLC25A4, CORO1A, H2AC13, CA1, SPI1, MAP7D3, APOBEC3D, EHD4, SERPINB9, SACK1H, PIP4P2, BTBD6, RAP1GAP, SOX21, CTSE, PANX1, TRIB3, CEMIP2, SPATA33, APOL4, FAM89B, MAMLD1, GIPC2, PDE6G, H4C3, PF4, SPACA9, BTN3A2, H1-3, CDKN2A, AAK1, TSC22D3, TP53INP2, IFI6, ANKRD33B, CTDSPL, SDC4, N4BP2L1, HSPB1, METRN, WDFY3, SELENOW, CCDC71L, LYZ, TMEM8B, H3C11, SAMSN1, PLEK2, PDP2, APOL1, CAMK1D, S100A4, EGLN3, TAGLN2, ANO1, IRAK3, CRB1, H3C14, SLC38A1, GGT1, FAM117A, CD99, CAMK2D, DLK1, THBD, H4C12, NCKAP1, RAB11FIP1, HELZ2, TMPRSS4, ADA, LRP1, GDF15, PC, AMHR2, CMTM7, CLSTN1, ZNF382, NECTIN2, NBEAL2, TRAF3IP2, MAPRE3, RUNX3, RNF217, ADAM8, POGK, NOD1, ARG1, PTPN9, SLC12A7, ORMDL3, DBP, SLX1B, BRI3, ID1, RNF213, INPP4A, CLK1, NOL4L, CYP2W1, H3C10, H4C15, CCR7, CBX4, TNRC18, SESN2, ASAH1, TXNDC12, PDE4A, ALOX5, SCD, IDH1, EML2, RNF208, APPL1, TESK2, MORC4, H2AC8, IL1RN, ITSN1, VPS29, RUFY3, PRXL2A, TRIM32, ICAM2, GADD45G, TMEM268, ARHGAP8, NFKBIZ, STOX1, SLC25A23, PTPN13, H2BC26, SLC22A16, LRRC34, TAPBP, H2AC6, CD53, CHD3, AHSG, MPI, LMCD1, FCN3, TRIP10, MECOM, TRIM10, SOD3, DUSP16, HERC6, DUSP21, ATP9A, LYSMD2, ARMC9, BBC3, HENMT1, SPRED2, SLC4A5, ACSM1, FHL2, RCN1, CYSTM1, ZMAT3, TMEM233, NIBAN1, SLC17A9, BEX2, H3C6, CCND2, APOC3, ANO8, ASIC4, IFIT3, FRRS1L, ICA1, FAM78A, FOSL1, MAP1LC3B2, TRAPPC6B, HDAC5, PRKCB, CARNMT1, BCAM, DENND2D, APOC1, OSM, HPD, LONRF3, AACS, SAXO6, EPX, PPBP, KLHDC8A, PACSIN2, VCL, COCH, RENBP, PPARGC1B, ABHD6, H2BC5, SH3RF1, FUOM, ARMH4, RAVER2, MBNL2, FOXK1, HBB, SPATA13, ADAM19, PLLP, CTIF, PSAT1, H2BC21, FHL3, CD52, S100A11, SLC27A2, ZER1, POMT1, CERS4, EIF4EBP3, CLC, FLYWCH2, PDCD5, NINJ1, EIF4EBP1, NCS1, TCN2, ECHDC2, MAP7, KREMEN1, TNFRSF25, SEC14L3, STARD8, SLC16A3, UAP1L1, FAS, PTGR1, TMSB4X, SLC14A1, DHCR24, LRRC8C, DPF3, NPC2, ATP11B, TMEM185B, MYO1C, HIP1, MEF2B, CPT1A, FZD3, MFGE8, PVALB, H2AC25, NDRG1, GMFG, RPS6KA2, KIAA0513, VAV3, PDK2, TMEM86B, CTSF, CLIP4, CISH, TIRAP, TMEM74B, BNIP3, BAIAP2, PHGDH, AMIGO2, LRATD2, RARA, PLEKHA4, NUDT8, FRMD4A, LYN, SKIL, MAMSTR, FCGR2A, SERPINA1, PEAR1, LY9, H2AC16, LAMP3, ANKRD50, TMPRSS13, HSPA1A, SERINC2, RUNX1, IMPA2, DNAJB1, CEBPB, CTH, MYT1, HMGCR, HES6, CARS1, PDLIM7, ST6GALNAC6, LMBR1L, CIDEB, CRYM, ARG2, IL17RA, NT5C2, CACNA1I, FHIP2B, TRAF4, ATF5, SLC25A43, CRHBP, ABTB1, KLF9, IFI35, PGD, FAM13A, FBN1, AQP1, ARPC1B, CRIP1, HSPA1B, FABP1, SPRY2, DDIT4, RASSF7, NFKB2, SP140L, STMN3, LEPR, BCAT1, H2AC11, SELENBP1, TSPO2, ALAS1, RORA, FBXO6, MSN, MAP1A, KRTCAP3, SEPTIN6, PTPRJ, MTHFD2, AFP, TEX9, MPDZ, MCUR1, CCDC69, RITA1, RAC2, CACHD1, SNTA1, EEF2K, EDIL3, COL3A1, RRAGD, PLK3, IGF2R, ACSF2, APP, SRPK2, TRIM14, CAB39L, DOCK11, ZBTB7B, TES, DHRS13, TLCD3A, HSPA6, ACAA2, H1-5, CYP2S1, TRIM38, HOMER2, MALT1, RDH11, PROS1, DAAM1, RDH10, MRTFB, PLTP, PHKA1, INHA, RNF182, CEP55, PLP2, ACSS2, LRP3, PHF11, TAP2, TBL1X, H4C6, PGF, H3C12, RELN, NINJ2, LRRC75A, SLC4A7, PCBD1, H4C2, ADAM9, TAP1, H3C15, ABCG1, GM2A, PHLDB3, H2BC9, ASNS, PRG2, MVK, TGFBR1, ATP6V1E2, ZNF418, SEL1L3, AMBP, CCL14, H2BC11, SLC45A3, APOBEC3G, FAM184A, SLC26A2, DHX58, CD83, LRRC8D, BST2, PRKD3, TGFBR3L, CAPN5, MOB3B, TNFAIP8, H4C8, ULBP1, H4C5, GAL, PBX1, CMKLR1, ZNF385B, PPP1R9B, CD81, RETSAT, CALHM6, MYZAP, EMILIN2, SLC25A45, GPT2, DGLUCY, PRKX, ACAP1, GGT7, ANXA1, MACROH2A2, CBS, CRACR2A, KIF1B, LIMK1, CC2D1B, OIT3, MTA3, WWC2, VAT1, MRC2, CXXC5, SAMHD1, BHLHE40, H2BC13, STOM, NIPAL1, GIPC1, DHCR7, CCDC157, ST3GAL4, ZDBF2, NSMF, SLC6A19, APOA1, PFKFB3, RHCE, LRRFIP1, SHLD2, QPRT, UBE2D4, TOP6BL, H4C1, GRAMD4, H4C4, SLC25A22, MRAP2, IFI30, CYFIP2, NMU, SACK1A, H1-2, CARHSP1, NR4A1, SLC38A7, KSR1, PLIN2, PKDCC, ARHGEF6, TIMP4, GFOD1, TOB2, AGAP3, SEMA6B, KRT1, SEC24D, ADM2, GPI, PKM, TRIM5, CLSTN3, NOXA1, PSMB10, MYEF2, ACTA2, IRF6, TBC1D4, FRRS1, PPM1M, IL27RA, RPIA, IFIT2, CHLSN, NAMPT, TMOD2, RHOF, ABCD1, WSCD2, SMIM3, SMOX, BACE2, TNXB, C12orf75, SIX5, COL1A1, HLA-B, H2BC14, ZP3, H2AC14, EPN3, AKAP7, APOL6, HAGH, PCYT1B, DOCK9, BCAR1, H2AC4, H2AC12, TIGD6, VEGFA, ABCB9, H2AC19, S100A3, SEC23A, MAPKAPK3, MAMDC4, DLC1, IRF1, APOL3, AQP3, CAPN2, SLC7A11, DHRS7, CAPG, ZNF827, DUSP1, ARAP2, ENC1, PSMB8, DYNC2I2, B3GNT5, ST6GALNAC4, PCSK6, PLVAP, HOOK1, OPLAH, DENND5A, JUN, MGST1, SLCO4C1, RGS6, MGLL, PLAAT4, TLN2, KRT19, H3C4, LMOD1, MVP, SLC35C1, AGPAT2, DRAM1, DPPA4, SLC38A6, ZNF609, PHACTR2, SLC41A1, SERPINB1, PARP14, UGCG, ERFE, CITED1, ECHDC3, H2AC18, SACK1F, EOGT, ABCC1, YARS1, TNFRSF10B, SRGN, ADAM15, HDAC11, PYGL, LPIN1, ADORA2B, CLDN7, NEU1, STARD4, ABRAXAS1, JAZF1, GLIPR2, ALB, HSBP1L1, ORAI3, DST, DECR2, H3C2, NFIC, ALPL, TMEM135, CDKN1C, RHOV, FLT4, IRF2BPL, ERO1A, PALM2AKAP2, LPGAT1, CDKN1A, DYSF, NRARP, APOE, KLF15, NUDT14, EHD3, KLHL13, GYG1, BEX1, DYNLT3, CA3, RALB, ZNF467, CTNNA1, MTARC1, ANXA4, H2BC18, H3C8, ARHGEF37, CAMKK2, CARD9, NRGN, DDIT3, CD63, TUBAL3, APOBEC3A, GAS6, HLX, VWA5A, SFRP5, TOR4A, FNIP1, HS1BP3, RGS2, SELPLG, PFKP, HLA-A, DAB2IP, CSRNP1, HEMK1, ARHGAP42, SLC25A35, CITED4, LAPTM5, HTATSF1, GFOD2, ARL8A, H2AC20, BCR, TLX3, H3C3, MAPK12, ADAMTSL5
